Gene lists read by software from the paper's tables and supplementary files (Rummagene). Names were converted to human gene symbols, whatever the organism studied; row order is not kept.

Genes (7): CALCA CCL5 CXCL10 FBXO24 FBXO45 FBXW12 IL6
Column: 41467_2024_50031_MOESM1_ESM.pdf-7-Primer

Genes (11): CCL2 IL10 IL15 IL17A IL2 IL27 IL33 IL4 IL5 IL6 IL9
Column: 41467_2024_50031_MOESM6_ESM.xlsx-2G-Unnamed_0; 41467_2024_50031_MOESM6_ESM.xlsx-2H-Unnamed_0

Genes (200): AARS2 ACOT1 AIP ARNT ATAD5 BAP1 BCOR BCORL1 BICRA BPTF BRCA2 CACYBP CCDC14 CDC37 CDT1 CEP85 CHD4 CHD6 CHD7 CHD8 CHORDC1 CIT CLPX CRTC3 DARS2 DFFA DHX30 DIS3 DNAJA2 DNAJC7 EGLN1 EIF3D EIF4ENIF1 ELF2 ELP1 EMSY EP300 EP400 ESS2 EYA3 FBRS FBRSL1 FBXO24 FKBP4 FKBP5 FOXK1 FOXK2 GATAD2A GATAD2B GFM1 GLMN GLRX3 GLS GON4L GPATCH8 GSE1 GTF3C4 HCFC1 HELZ HNRNPM HSF2 HSP90AA1 HSP90AB1 HSPA1A HSPA4 HSPA4L HSPA8 HSPH1 IARS2 IPO4 IPO9 JMJD1C KANSL3 KDM2B KDM3A KDM5C KEAP1 KIAA0586 KIF23 KIFBP KMT2A KMT2B KMT2C KNL1 L3MBTL2 LAP3 LENG8 LIN54 LRIF1 MARF1 MCM7 MCMBP MED15 MED23 MED27 MEIOC MGA MRPS31 MTA2 NAP1L1 NCKAP5L NCOR1 NDUFAF7 NFRKB NONO NPRL3 NUDC NUDCD2 NUDCD3 OGT OTUD5 PARP1 PCM1 PDE12 PHF8 PMF1 PMPCA PMPCB PNPT1 POGZ POLR3F POLRMT PPID PRMT2IP PRR14L PSMC2 PTGES3 QSER1 RAD50 RAVER1 RAVER2 RNF169 RNF40 RPA1 RPAP3 RPS27A RUNDC1 RUSC2 SHMT2 SIRT1 SKP1 SMC1A SMC2 SMC4 SMCHD1 SMYD4 SPAG1 SPEN SSRP1 STIP1 SUGT1 TARS2 TASOR2 TBX3 TCF20 TCF7L2 TGM3 TIMM44 TNPO1 TNRC6A TNRC6C TOMM34 TRIM24 TRIM28 TRIM33 TRIP13 TRMT1 TRMT10C TTC1 TTC31 TTC4 TTC9C UBE2O UBN1 UBN2 UBR5 UNC45A USP1 USP19 USP34 USP39 USP54 WDHD1 WDR18 WDR59 YARS1 YEATS2 ZC3H11A ZC3H3 ZFHX4 ZGRF1 ZMYM3 ZMYM4 ZNF195 ZNF281 ZNF292 ZNF318 ZNF518A ZNF629 ZNF703
Column: 41467_2024_50031_MOESM6_ESM.xlsx-3N-Unnamed_0

Genes (9): CALCA CCL2 CXCL10 IL10 IL15 IL27 IL5 IL6 IL9
Column: 41467_2024_50031_MOESM6_ESM.xlsx-7D-Unnamed_0

Genes (9): CCL2 CXCL10 IL10 IL2 IL27 IL4 IL5 IL6 IL9
Column: 41467_2024_50031_MOESM6_ESM.xlsx-8P-Unnamed_0

Paper: PMC11263397
